Paper: PMC5938620
Source: Rummagene, which extracts columns of genes from supplementary tables. Genes are given as human symbols even where the study used another organism, and not in the table's order.

Column: EMMM-10-e8446-s003.xlsx-Sheet1-Unnamed_0
Caption: genes significantly more affected by the combination treatment than by JQ‐1 or PD901 alone (**Table EV1**)  Table EV1  Click here for additional data file
Genes (1035): DNAJC15, TICAM1, NIPBL, FUT4, GNPNAT1, SLC25A3, SFXN4, SLC16A10, DCK, EXOSC9, CARD10, BASP1, DCTD, EREG, VRK1, UBE2D2, TM4SF19, SMC2, MCTP1, UBE2J1, ATP6AP1, NR4A1, CCNA2, ANKRD40, TOP2A, CACFD1, CENPI, FAM43A, ARPC1B, DIAPH3, LGALS1, GSTO1, POPDC3, XKR8, PDE4D, SSR3, ANAPC5, SH3RF1, DGCR6L, INO80, C12orf75, CD63, SPC24, TRIM8, ADCY3, RASA1, NDC80, ORC1, CLDN1, CCNL2, APLP2, HES2, CDC27, RFK, PPP1R37, UBL4A, BIN1, MANEA, CIP2A, FOXP1, LRRD1, THAP3, GNA12, COTL1, VMA22, UBALD2, ST7, SETDB2, SYMPK, STARD3NL, PRKCD, VIPAS39, CLK1, AKR1C3, MARF1, LUC7L3, ARPP19, HSPH1, STK11, CD58, DDI2, RABEPK, FSD1, PRELID2, APIP, CMAS, UBR4, TLR4, ARSD, KDM5A, KGD4, MAFG, SELENOS, PTS, TPX2, QNG1, ANGPT2, MELK, RAD54L, PDE4DIP, HSPD1, KCNMA1, BLM, SMAP1, CEACAM1, PLP2, ANXA5, SMAD6, CSMD3, ENO1, PRRG1, TARS1, GLUL, MAFF, DARS2, IQCN, SEPTIN11, ELOVL6, GABRE, ZSCAN2, CBFB, KIFC1, DRAP1, ESPL1, AASS, ATG14, CCDC34, MNS1, E2F3, NSD2, ZG16B, HLA-E, CDKN1B, CDT1, KLF9, MED10, PFN1, CAPZA1, CYB561, INCENP, PTX3, ACTR3, ETFB, SPRYD7, PCBD1, CAP1, JADE2, IRF3, PLGRKT, PLEKHM1, HEBP2, POLM, LRP11, ENDOG, PTTG1, COX17, SIRT7, GCNT1, ZFP41, KLHL2, GAREM1, RHBDD2, RRAS, RPL14, TP73, LAMC1, TOM1, ABCC5, RGS2, SNAPC4, DAAM1, EIF4EBP3, OXSR1, MAN1B1, PAPSS2, MND1, SMNDC1, MSH5, RUMY3, NFE2L3, KIAA1614, PPP1R18, NPAS2, E2F2, DUS1L, OSGIN2, ARPC2, LDAF1, GATD1, DIAPH2, VPS25, IGF2BP3, RHOT2, LMNB1, SLC25A29, VDAC1, GNPTG, ALKBH8, SYNE2, NLE1, TEPSIN, GIGYF1, SP100, DDX49, SIRPA, CDC25C, MIMS1, GCAT, PGK1, FAM20B, CCNB1, TGDS, ETS2, MYL12A, PIMREG, DEK, PLD3, GTF3C6, CATSPER1, SH3KBP1, FLOT1, GTF3A, B3GAT3, CLASP2, C1orf174, RMI2, MCUB, TRABD2A, SNRPE, CPA4, RNPEPL1, ACOT8, ABCB1, GXYLT2, TLCD3A, TWF1, FAM89B, RNF145, SH2B3, FANCA, PTER, CUL5, TIMP1, RALGAPA1, TACC3, GNG11, CDC45, AHNAK2, STIL, BRD2, PADI3, CHMP1A, LRRC8B, SFXN1, NARF, CENPW, ANP32B, PRSS12, ACAP3, CTSA, LMNB2, EIF2A, CD22, GNG5, B4GALT2, SPOUT1, SYT1, SMIM13, IER3IP1, HSPA9, CFAP97, EEF1B2, RAD9A, PER1, KLF13, MSRB3, PAX6, SLC7A1, SCAP, LAMA2, MYO5A, PFKP, PHF19, MAPT, IGFBP3, TMEM107, RFC4, PTPN9, CHCHD6, AKR1C2, DPYSL2, SCARA3, CNIH3, HSPB1, MYRF, KLHDC3, CD9, CAP2, CLMB, CDC42, QPCT, CDCA3, CDK1, AMPD3, PLIN3, ANXA1, SNCA, NDRG4, ST6GALNAC6, POC1A, ATP10A, TMEM14C, SPRED1, MGLL, RAI14, TRIOBP, PRSS23, TYRO3, PLPP1, MTPN, TMEM120A, WDR76, TNFRSF10D, ZNF711, CLTC, ERGIC1, HMGN3, TRMT2A, COL13A1, GINS2, CAPN2, MYDGF, BIRC3, LIPG, ECT2, TMEM132A, TUBA1B, LY6K, SOCS3, CTSD, NEIL3, EIF4EBP2, GAB2, NSMCE1, NSMAF, MGAT5B, CDK2AP1, IFIT1, EVA1A, TGM2, DOCK10, NBN, PLAAT3, SERTAD4, VGLL4, EGFL8, PCBP3, ATG2A, CNRIP1, IFNLR1, FOXM1, MRTFA, PXN, ZNF773, DCAF16, NUTM2B, RFLNB, MCM10, ANKRD1, LASP1, BMF, KNL1, DUSP3, ABL1, GRHL1, S100A13, KIF4A, NIBAN2, TTC14, LYLDT1, TERT, ZBTB7A, ARMC5, ATL3, KIF2C, CDCA8, CENPK, AKR1C1, TRIM56, ANP32E, JUP, LRRC15, UTP18, ZNF513, MCCC1, MTX2, THAP7, ZNF250, SLC68A1, CCDC142, GLS, ASPM, ZNF224, UBTD1, GLT8D2, LRRC49, MAP3K14, PKMYT1, GSAP, ADAMTS15, CCDC144A, ANXA6, MOB2, AVEN, CYS1, TRAIP, PRC1, NXF1, CUL4A, HAUS4, HEXA, PRKAG2, RNF7, ATXN10, SRGAP3, FKBP4, CENPM, AURKA, ZNF367, ERCC6L, RBM6, GPR85, TMEM91, KIF14, BIRC5, TNC, OSTF1, MARVELD1, TK1, CHCHD1, DSEL, MAN2B1, HINFP, SCAND1, PPP1R14B, ENOPH1, PDLIM5, SLC11A2, SRSF11, RHNO1, DEPDC1, ULK1, MAPK8IP3, CENPH, PIK3R3, LRP12, GPS1, UPP1, AK4, KIF11, LIG1, CAST, COPS7A, ACVR2A, CEBPD, MDM4, IL27RA, KDM5B, FANCG, PLXNB2, ZBTB17, SPATS2L, PIP5KL1, MAGOHB, DKK3, CENPE, NPTXR, SKA3, IFFO2, ENTPD6, MYADM, TYMS, VPS51, IPO5, PIK3C2A, DUOX1, EML2, OIP5, NUDCD1, CKS2, ZNF724, SFXN5, MYBL2, HMG20B, RRM1, PHETA1, CKS1B, ATG9A, RPIA, MAFB, SOX4, PCDH9, CENPP, GALNT4, STX2, ACY1, MICB, S100A6, PRR11, RFC3, ANPEP, SHROOM1, VEGFB, FBXW5, EMC7, RIPK2, SIRT2, GAR1, SPHK2, H2BC21, MFN2, CA12, MAP2, ITGAL, ERF, NDUFB7, SHCBP1, KIF18B, MCM5, HSPE1, ULBP2, LIN28A, KBTBD2, PDP1, CENPF, CAPN1, ICAM1, TTK, HELZ2, PPP2R3B, SPSB3, SLC35G2, IARS1, EPHA2, NGEF, TRIM7, PHTF1, TMEM130, CKAP2L, BOLA3, NAV3, SEPTIN6, H4C3, RSRP1, MYO1C, MGME1, TXNDC15, POLA2, PUM1, POLE2, HMOX1, AP3B1, RXRB, PSMD7, CDK7, ITGA1, LTBR, LOC124904411, TP53I3, TPM2, EEF1AKMT2, UBN1, LARP1, SF3B4, STK11IP, EHBP1L1, MIS18A, HSPA13, PNPO, PSAP, LAMB1, ENGASE, FAXDC2, S100A16, FAM53C, ACTG1, GBF1, MBNL1, BACH2, CLMN, NDRG1, LRCH4, FOXL1, SLC43A3, TGFBRAP1, TCF19, TMEM175, CAMTA1, POLR2A, ANKRD28, PTHLH, UBASH3B, GLOD4, FAM171A2, ARFGAP1, UTRN, FERMT1, MOB4, SGO1, PRORP, PER2, UGP2, MMP2, SRPX2, SLC44A4, VPS26C, GINS1, GRN, ABLIM3, DDIAS, CDC20, AURKB, ADGRE5, TBXAS1, ZSWIM8, IRF1, IQGAP3, ARHGAP11A, MAD2L1, TUBA1C, GLCCI1, TPM4, MTUS1, RIN1, RANBP1, DACT3, AIMP1, MSANTD3, DPF2, RECQL4, APBB1, WEE1, CSPP1, HOXB2, SAPCD2, ZDHHC5, VWCE, ABCF3, PELO, PRKACA, RHEB, IRAK1, SPAG5, CAV2, ABR, ST3GAL1, LZTS1, GPSM2, PRELID3B, DBT, MTHFD1L, ESD, CSRP1, CHCHD4, NEK2, TPRN, LRRC42, ITPRIPL2, CNIH1, DOCK9, BCL2L1, ACTR2, CERS6, TPP1, KLHL24, SSH2, FBXW7, AHNAK, ZNF606, GBP3, FCRL2, WDR1, H3-3A, CEP55, PPP1R12C, DTL, CENPU, SART1, CDC42BPB, NCAPG2, CFL2, CLIC1, KIF20A, NALCN, KIF15, NDUFA12, PDE4B, AARSD1, EMB, MATN3, NUDT4, C1QBP, SECTM1, MICAL2, NAGLU, PLCB3, SMYD2, ANP32A, C8orf88, TLL2, TUBGCP3, DUSP6, SMG5, TMUB2, ANLN, ZNF335, FEN1, ARAP3, RABL6, LIN9, RACGAP1, TTLL12, ARHGAP19, GET3, TMEM156, ADCY1, NCAPH, NUMA1, CRYZ, BUB1B, PPP2CB, PAQR5, BROX, RALGAPA2, PDLIM2, DSCC1, STOM, FADD, GPR180, RAD54B, LYSMD2, SCHIP1, HELLS, MIPOL1, VASP, SPTSSA, TMEM87B, LYPLA1, CDK2AP2, ARF4, SLC6A8, PFKFB4, HMGA2, DUSP4, UBE2C, MCM6, HMMR, DEPDC1B, CENPN, ZNF761, VEPH1, MTFR2, RUFY2, ACTN1, TMEM259, GRAMD1C, AGPAT5, ZNF500, OAS3, FOXA1, NPM3, MSN, CXCL1, TROAP, LRRC3, NAT14, CEP152, UBR5, CLEC2B, DGAT1, NAA25, ELK3, MZT1, SFT2D1, ROBO1, BANF1, DLGAP5, SCFD1, CADPS, ZNF444, MT1M, RAD51, NCAPG, FAM169A, ERO1A, CCND1, SLC39A14, TYW3, TPBG, MSMO1, RHOB, DYNC1LI2, CIAO2A, COQ8A, C8orf58, YPEL1, SKA1, ITGA3, PLEKHH3, NFATC1, MSRA, SEC23B, PHLDB3, CDC25A, TBCK, FAM117B, TMEM220, IL11, NUF2, TOR4A, CXCL8, PTPRK, TMEM200A, YRDC, MIB2, FXYD5, SNX7, LSR, CWC22, NFIC, APOBEC3B, FANCI, CMPK1, QTRT2, PGD, S100A11, LRR1, RAB22A, TRAFD1, SUOX, PTP4A2, PRDM8, FAM47E-STBD1, TSLIG3B, MKI67, CEP85L, ASF1B, MYOF, PLAUR, SIPA1L2, FZD4, GREB1L, UBE2T, KIF23, SLC43A2, HTT, SMIM30, FANCD2, EPB41L1, FOXA2, SPC25, SLC26A6, MKKS, ARPC5, MCFD2, MEAK7, LARGE1, GBX2, LPCAT3, ZWINT, ZDHHC22, MTERF2, BRD3, RANBP10, SEM1, ABRACL, FTL, NLRP12, OS9, TWIST1, YJU2B, PDGFA, UBA6, ZNF791, BCL2, DHRS13, EME1, CAV1, SEC23A, RAD51AP1, PARP4, VRK2, NME1, FOSL1, PHLDA2, SMPD1, HSD17B12, ACAD10, SNX9, GARRE1, FAM111B, OSR2, CKLF, SLC25A27, STAT3, RRM2, ARHGEF2, RAD1, SASS6, IBTK, SYDE1, HDHD5, PBXIP1, DENND5B, LIF, RARB, ARHGAP18, POLD3, THOC7, KMT5A, LMO4, PRDM2, SMIM15, PIEZO1, CCNB2, ARSJ, CHAF1A, SHC1, TTC7B, PTMS, PLK4, ART3, NEIL2, TFDP2, COMMD10, MBD3, CDC6, CCS, ACIN1, YTHDC1, PBK, VDAC2, STC2, ZSWIM4, NUP37, HDDC3, NACC1, CORO7, SEPTIN9, KIFBP, CDK10, GCDH, PRPS2, EVI5L, SMIM10, BRCA2, KMT5C, ZNF506, KDM2A, TXNDC16, RGS20, TAF1C, UBXN1, ARPC3, LMO7, TMEM51, GUK1, ANKRD54, POR, PARD6B, EVL, PHF1, SVEP1, NUSAP1, E2F1, MAPKBP1, USP20, STING1, HMGB2, PLPP2, TPRA1, DHRS1, ERLIN1, PITX1, ACBD5, CCDC18, NOTCH4, MARK2, CDCA5, ZBTB38, GGH, ITGBL1, EEPD1, ZSCAN23, IL4R, OST4, SNF8, WDHD1, PC, CDKN2C, TDRD7, C6orf89, TRMT6, GSTP1, PLEKHM2, CIT, LRRCC1, C14orf132, PKD1, ITGB3BP, PGAM1, PXDN, D2HGDH, PCLAF, SEC14L1, HJURP, CAVIN3, LPL, PSRC1, WBP1L, NDUFC1, ZNF33B, PRIM1, KCNA7, IPO8, GAK, KIF22, BAMBI, FJX1, CENPA, AGPAT3, TRMT2B, LCP1, BUB1, ZNF396

Column: EMMM-10-e8446-s003.xlsx-Sheet1-Unnamed_1
Caption: genes significantly more affected by the combination treatment than by JQ‐1 or PD901 alone (**Table EV1**)  Table EV1  Click here for additional data file
Genes (1033): SMIM10, AURKA, E2F2, HDDC3, CXCL1, ELOVL6, EGFL8, CKS2, APIP, VRK2, COL13A1, DEK, MTUS1, RPL14, SPOUT1, NME1, KDM5A, BASP1, PTER, PTX3, FOXA1, RARB, CTSA, CD63, PDP1, AHNAK2, TMEM87B, KIF23, MANEA, PPP1R37, AGPAT5, TBCK, SMIM13, UBE2D2, HSPA13, PRELID2, NFE2L3, ARPC3, NUP37, GBP3, NCAPG2, EIF2A, LMNB2, MAGOHB, BRCA2, CHAF1A, ZNF513, TFDP2, ANP32A, PLEKHM2, B3GAT3, SLC44A4, NFATC1, DHRS13, HMGN3, DBT, RHEB, SUOX, ACAP3, MYDGF, TMEM91, FOXM1, GCNT1, FAM111B, IARS1, TUBA1C, AKR1C3, CAST, POC1A, ZNF250, ABR, TLR4, SEC14L1, MAP2, CDK10, SFXN4, KIF14, SVEP1, ZNF335, E2F1, INO80, CCDC144A, KIF2C, SNAPC4, CAVIN3, WBP1L, GPSM2, UBA6, PHF1, PRR11, THAP7, ESPL1, KIF22, LZTS1, TTC14, ERCC6L, LAMC1, DRAP1, ERO1A, RANBP1, PPP1R12C, CARD10, VASP, GTF3A, CKLF, HTT, LMO4, GALNT4, IQCN, SFXN5, PXDN, NFIC, AKR1C2, EMB, PDLIM2, FLOT1, DDX49, NEK2, ANLN, TPM4, RAB22A, SIRT2, SNRPE, MARK2, SP100, CEP85L, AKR1C1, FANCI, ARMC5, RNF145, APOBEC3B, PDLIM5, IL11, MARVELD1, CDC20, CDC25C, MSANTD3, MAP3K14, HINFP, GTF3C6, VGLL4, LRRD1, CSPP1, GNG5, SLC25A3, DARS2, TNFRSF10D, NALCN, CAPZA1, AK4, SH3RF1, CDC25A, CUL4A, TM4SF19, NOTCH4, SLC43A3, PARP4, PXN, ITGAL, PIK3R3, DEPDC1B, ANXA6, MAFB, PFKP, LRP11, LGALS1, STX2, SLC7A1, TPRA1, MSRB3, C1orf174, ERF, ERLIN1, FBXW5, RABL6, TRIOBP, LPL, CENPH, BCL2, NPIPB3, PRDM2, PTP4A2, LDAF1, LIF, RAD51, ETFB, RMI2, POLM, TCF19, CYB561, PAQR5, SNX7, PIK3C2A, TBXAS1, RXRB, TRABD2A, SYT1, PRRG1, DGCR6L, BROX, EPHA2, RAD54L, SFXN1, EHBP1L1, HELZ2, MCM6, CLIC1, ABL1, GNG11, VWCE, KDM5B, H3-3A, ENO1, AHNAK, ACOT8, FCRL2, LAMA2, TNC, KIF18B, PHTF1, UPP1, GLUL, TRMT2A, TMEM156, SRSF11, ZBTB17, ACVR2A, HAUS4, SPAG5, SCAP, LRRC3, CIP2A, YPEL1, LYLDT1, PLK4, MGAT5B, HEXA, CENPE, KLHDC3, ST7, CLMN, OST4, HSPH1, H2BC21, IGF2BP3, FTL, RALGAPA2, BRD3, UGP2, DAAM1, TROAP, GPR180, CWC22, NAV3, FEN1, AIMP1, MTERF2, CSRP1, RFC4, CKAP2L, STIL, POLR2A, GLT8D2, ALKBH8, COX17, STK11IP, GSTP1, LRRC42, PARD6B, JUP, DDIAS, FAM20B, SCARA3, TAF1C, C8orf88, ELK3, PRPS2, NAT14, CLEC2B, ACY1, CLK1, PFN1, MAPKBP1, RUFY2, CORO7, PCBP3, HSPB1, IRF1, SMC2, PCLAF, CAV2, TOM1, KLHL2, RPIA, MAFG, DYNC1LI2, CSMD3, SMYD2, SLC43A2, TUBA1B, LUC7L3, LPCAT3, HMMR, SELENOS, CHMP1A, TMEM120A, PHETA1, RAD54B, TOR4A, IRAK1, TWF1, PLAAT3, BMF, ZBTB7A, ATP10A, SETDB2, PTHLH, MMP2, MEAK7, MSH5, EEPD1, MZT1, PGD, TMUB2, QTRT2, SPC25, NUMA1, RABEPK, SLC39A14, PITX1, MT1M, MAN2B1, ADCY3, RFC3, CENPM, CENPK, GBX2, PKD1, PTPRK, FANCG, ARPP19, VDAC1, TYMS, PFKFB4, GPR85, LMO7, UBASH3B, SNCA, NUTM2B, IQGAP3, PLP2, SYMPK, PELO, RHOB, TXNDC16, PSRC1, SRPX2, ART3, YTHDC1, PLPP2, MOB2, CCDC142, POR, CIAO2A, GREB1L, MARF1, ZNF444, SMAD6, STC2, VIPAS39, SART1, HJURP, GNPTG, CFL2, PRSS12, CTSD, H2AC18, SOX4, SHCBP1, RALGAPA1, TGDS, TPP1, STOM, ASPM, LASP1, CENPI, CHCHD4, KIFBP, D2HGDH, GXYLT2, NBN, OSR2, SLC26A6, IFFO2, ARSD, AMPD3, ADGRE5, TPRN, PLCB3, PAX6, ITGBL1, CDK7, CDKN2C, LRRC49, RUMY3, LARGE1, DSCC1, S100A16, PRC1, NAA25, BIN1, PPP1R18, FANCD2, TRIM7, PBK, ANKRD40, TRMT6, MBD3, MYL12A, FAM171A2, EVA1A, GAREM1, CMAS, RHNO1, GNPNAT1, XKR8, LYPLA1, CA12, ABCB1, FJX1, KBTBD2, EIF4EBP2, DACT3, NSD2, CHCHD1, DPF2, SPHK2, CACFD1, MICAL2, FZD4, BIRC5, DSEL, EEF1AKMT2, MBNL1, MRTFA, HELLS, S100A11, FOXP1, GARRE1, ULBP2, MYADM, SMIM30, SLC68A1, TP53I3, SPC24, TMEM175, CHCHD6, RHOT2, CD58, DUSP6, AP3B1, LSR, SIRT7, ANP32E, CDC27, EVI5L, NSMAF, UBN1, MKI67, EMC7, UBL4A, PIMREG, FXYD5, ZG16B, RNPEPL1, RGS2, ZNF724, MCM10, PTPN9, TMEM200A, GAK, PRELID3B, HOXB2, KIF15, ULK1, DIAPH2, ARHGEF2, ITGA1, TIMP1, SPTSSA, FAM117B, TYW3, OSGIN2, ANKRD1, UBTD1, PLEKHH3, PER1, CLDN1, OIP5, MAPT, ARPC5, PKMYT1, GLS, YJU2B, POLR2J3, SIRPA, CNRIP1, TARS1, RSRP1, JADE2, PPP1R14B, SYDE1, LCP1, SHC1, CDCA8, ATG2A, KIF4A, RAD51AP1, TOP2A, ICAM1, SMIM15, SPRYD7, VPS25, GRN, FKBP4, ATG9A, SKA1, FAM169A, LMNB1, CIT, HMGB2, PRKCD, TRAFD1, TXNDC15, BANF1, CATSPER1, ARPC1B, S100A6, UBE2T, ERGIC1, ABCF3, IER3IP1, PIP5KL1, UBE2C, SH2B3, DOCK9, UBE2J1, DGAT1, EME1, TP73, RRAS, KIAA1614, TEPSIN, MCFD2, NCAPH, IPO5, PADI3, RIN1, CENPA, DTL, H4C3, CCS, SLC11A2, TUBGCP3, MIB2, FBXW7, LY6K, RIPK2, ZDHHC22, CENPW, ADAMTS15, MICB, CMPK1, HSPA9, DOCK10, ANP32B, SLC16A10, MFN2, NUSAP1, IFNLR1, SIPA1L2, ATL3, KIFC1, SRGAP3, SYNE2, EVL, PPP2R3B, SPATS2L, FOXL1, SERTAD4, HMOX1, MAFF, STK11, NPTXR, EIF4EBP3, NPAS2, ZNF33B, ENGASE, NSMCE1, SKA3, LYSMD2, TPX2, LRR1, PUM1, CNIH1, TPBG, TICAM1, LTBR, SPRED1, CD9, GINS2, CYS1, ZNF396, KMT5A, RRM2, SMNDC1, SLC6A8, POLE2, BOLA3, ZNF761, OXSR1, ABLIM3, IRF3, PHF19, PDE4DIP, MNS1, WDR76, ZNF367, PLAUR, TWIST1, KCNA7, CDK1, MTHFD1L, CRYZ, NDUFB7, PER2, MSRA, ST3GAL1, MGME1, PGK1, TLCD3A, NGEF, VMA22, NLRP12, MYO1C, LIN9, ST6GALNAC6, FAM43A, SECTM1, CBFB, TRMT2B, GPS1, GET3, IL4R, CLMB, NDUFC1, DNAJC15, CAMTA1, ANKRD54, EEF1B2, ZSCAN23, NUDCD1, PSAP, MAPK8IP3, ANGPT2, SAPCD2, YRDC, PSMD7, HDHD5, RACGAP1, ANKRD28, MYRF, MED10, LRRCC1, VEGFB, PRORP, GLCCI1, ACTR3, SOCS3, ITGB3BP, NEIL2, ADCY1, DCK, NDUFA12, BLM, GATD1, CCND1, MIMS1, RAD1, DUSP4, TRIM56, PCBD1, NDC80, RRM1, WDHD1, GNA12, ABCC5, PLEKHM1, OSTF1, CDK2AP2, RASA1, PRIM1, DPYSL2, PTMS, NUF2, PRSS23, FANCA, DHRS1, HLA-E, SLC25A29, RECQL4, IBTK, RGS20, AURKB, MSN, PHLDA2, SNX9, PLD3, RHBDD2, ATG14, CNIH3, PPP2CB, ZNF791, IGFBP3, ETS2, KNL1, EREG, BAMBI, RFLNB, COQ8A, EPB41L1, DLGAP5, CERS6, ANXA1, TMEM107, ZFP41, HMG20B, EML2, TMEM259, ATP6AP1, FUT4, PAPSS2, MELK, WEE1, NEIL3, NIBAN2, GRAMD1C, NLE1, SPSB3, FAM53C, NDRG1, CEBPD, MOB4, TLL2, FAM47E-STBD1, OAS3, MSMO1, MYBL2, SASS6, NACC1, PDE4B, LRP12, ZNF606, GINS1, LRCH4, SHROOM1, CPA4, KLHL24, ARHGAP18, ITPRIPL2, PLXNB2, ITGA3, CDC42BPB, CDT1, CLASP2, PIEZO1, RANBP10, EXOSC9, CDCA3, DDI2, ZBTB38, SEC23A, RNF7, SLC25A27, DUOX1, DENND5B, HMGA2, LRRC15, B4GALT2, HSPE1, NIPBL, MIS18A, C1QBP, MAD2L1, PLPP1, C14orf132, PTS, APLP2, ARHGAP19, TYRO3, GUK1, ANXA5, THAP3, CUL5, AVEN, SCHIP1, BCL2L1, MCTP1, AARSD1, GSTO1, PTTG1, GABRE, AGPAT3, CDC6, ARAP3, GIGYF1, ARPC2, GCDH, THOC7, SSR3, ABRACL, MTX2, FSD1, LAMB1, CCDC18, NCAPG, SMPD1, ANAPC5, BUB1, PRDM8, ARHGAP11A, ARFGAP1, CEP55, MTFR2, SEC23B, TTLL12, CAV1, AASS, PC, ACAD10, APBB1, TMEM14C, VDAC2, ENTPD6, BIRC3, CAP2, LIN28A, KCNMA1, UBR5, TPM2, FOXA2, SCFD1, CENPN, SMAP1, ACIN1, ZNF500, SGO1, NAGLU, BACH2, CCNA2, MCM5, ACTG1, MGLL, HES2, ZWINT, WDR1, ACTN1, COPS7A, BRD2, TTC7B, COMMD10, UTP18, TTK, MYO5A, ASF1B, TK1, POPDC3, ECT2, POLD3, CDKN1B, TMEM220, KMT5C, BUB1B, IFIT1, CD22, CADPS, MDM4, HEBP2, CDC45, PCDH9, MCUB, CCNL2, GLOD4, KIF11, STING1, SH3KBP1, FAXDC2, CDK2AP1, GCAT, ROBO1, USP20, LARP1, VPS26C, FERMT1, CENPU, CCNB1, CKS1B, TMEM132A, RAI14, ZSWIM8, DCTD, ARF4, NDRG4, TERT, ACBD5, ARSJ, ZNF224, PBXIP1, RBM6, TGFBRAP1, KDM2A, C8orf58, MCCC1, CDCA5, FADD, HSD17B12, LRRC8B, GGH, TRIM8, ORC1, CEACAM1, VRK1, ZNF711, PRKACA, INCENP, ATXN10, UBXN1, NPM3, ZNF506, UTRN, TRAIP, DUSP3, CFAP97, ACTR2, TDRD7, MATN3, KGD4, PDE4D, UBR4, C12orf75, FAM89B, CENPF, ZNF773, KIF20A, DCAF16, COTL1, PGAM1, PLGRKT, ESD, CAPN1, PRKAG2, MND1, SF3B4, GAR1, DEPDC1, ZDHHC5, LIPG, IL27RA, GBF1, FOSL1, CLTC, DUS1L, MTPN, SSH2, MYOF, E2F3, TACC3, CENPP, TMEM130, SLC35G2, GAB2, QPCT, STARD3NL, RAD9A, C6orf89, SMG5, GSAP, PDGFA, MAN1B1, SFT2D1, GRHL1, CAPN2, MIPOL1, QNG1, TSLIG3B, CAP1, RFK, ZSCAN2, HSPD1, CCDC34, NARF, ZSWIM4, MKKS, CXCL8, IPO8, NXF1, S100A13, POLA2, CCNB2, DIAPH3, TGM2, CEP152, NR4A1, ANPEP, OS9, PHLDB3, LIG1, SNF8, KLF13, ENDOG, NUDT4, UBALD2, PLIN3, VEPH1, DKK3, ENOPH1, CDC42, KLF9, STAT3, TMEM51, PNPO, VPS51, SCAND1
